Gene lists read by software from the paper's tables and supplementary files (Rummagene). Names were converted to human gene symbols, whatever the organism studied; row order is not kept.

Genes (11): BBS9 C12orf57 C2 C3 C4A C5 C6 C7 C9 PLAC8 SUPT20H
Column: sj-docx-1-smo-10.1177_20503121241310016.docx-4-Unnamed_0

Paper: PMC11672485
